Paper: PMC9092402 (part 3 of 6)
Source: Rummagene, which extracts columns of genes from supplementary tables. Genes are given as human symbols even where the study used another organism, and not in the table's order.

Column: advancesADV2021006410-suppl2.xlsx-Table_S9-Unnamed_27
Caption: Click here for additional data file
Genes (195): ACSL3, AGFG1, AMOTL2, ARHGEF15, ATP2C1, ATXN2, BAG3, BHMT, C1R, C4BPB, C5, C8A, CCL13, CCL7, CCL8, CD101, CD180, CD200, CD93, CD96, CDT1, CEPT1, CFP, CHMP2A, CHMP7, CLCA2, CLEC5A, CNIH4, COPS7A, CPB1, CRTAM, CSRP3, CSTF2T, CXCR3, CYSLTR2, DAD1, DCHS1, DCT, DDX31, DEF8, DIO2, DIPK2B, DLG2, DPP6, DYNLT1, EIF3E, EIF4G2, ELF3, EYA3, FBN1, FCAR, FCER1G, FEZ2, FGF7, FGL2, FKBP15, FOXP3, GDF3, GDF5, GIN1, GNAS, GNG3, GNLY, GOLGA3, GOT2, GPD1, GPR15, GRB2, GZMA, GZMB, H2BC3, HACL2, HAS1, HAUS3, HBB, HEXA, HEXB, HLA-DRB1, HMGA2, HMGN4, HNRNPD, HSPA6, HSPB6, HTR1B, HTR2B, HUWE1, ICOS, IFNAR1, IL10, IL5, INHBC, ISLR, ITGAX, JAG2, KCNN1, KDM6B, KDR, KLF15, KRT6C, LAIR1, LAMC2, LCP2, LEPROTL1, LGALS1, LOXL1, LPAR3, MAGEB1, MAN2A2, MAP3K9, MAPK3, MELK, MFN1, MLLT1, MORF4L2, MPO, MRPS11, MTMR3, MTR, MYBPC1, MYF6, MYH2, MYO16, NCK2, NDUFB2, NFKB1, NKAPD1, NOL12, NR2C1, NUDCD3, NUP210, NUP50, OLIG2, OSM, P2RX7, PAX2, PAX5, PCNA, PGAM2, PIGF, PIK3R2, PLEKHM2, PLXNB3, PNN, POLR1G, POU2F2, PPP1CA, PRDM10, PRSS8, PSD, PTPN12, RAB3IL1, RAG2, RAPGEF6, RBBP7, RNF121, RPL38, RRAS2, S1PR4, SCARF1, SERPINB5, SERPING1, SF3B4, SFN, SGCG, SH3GL1, SOX15, SPTAN1, SSNA1, STATH, TAF10, TBCC, TCF21, TCF3, TCL1A, TCL1B, TEK, TMEM40, TNNI1, TPO, TRAF1, TREM1, TRH, TSBP1, UBN1, UBXN4, USO1, VENTX, WDFY3, XPC, ZC3H13, ZMYND11, ZNF155, ZNF221, ZNF239, ZNHIT3

Column: advancesADV2021006410-suppl2.xlsx-Table_S9-Unnamed_28
Caption: Click here for additional data file
Genes (189): ABTB2, ACTR1A, ADAMDEC1, ARL6IP4, ASPN, ATP8B3, C1R, C1S, C5, C6, C8B, CCL17, CCL22, CCN4, CD209, CDK10, CFAP298, CIAO3, CLEC5A, CSN1S1, CUBN, CUEDC2, CXCR2, CXCR6, DCHS1, DDOST, DNAJC7, DPYSL3, DSP, DYNC1I1, EIF3G, ENPEP, ENTR1, ERH, FABP3, FCN1, FCN2, FCRL2, FGFBP1, FGG, FKBP15, FOXC2, FRS2, FRS3, FSHB, GGA2, GINS1, GPM6A, GPR4, GRSF1, GSTO1, GTF3C1, GYG1, GZMB, GZMK, H2BC13, H2BC14, HADHA, HAUS3, HBD, HDLBP, HERC3, HEXB, HLA-F, HNRNPA0, HOXA5, HSF4, HYAL2, ICOS, IGF2BP3, IL10, IL12B, IL3RA, ITGA2B, ITGA9, ITGAX, ITIH3, ITK, JAK3, KCNC3, KCNJ1, KCNJ10, KCNJ15, KCNQ2, KRT10, LAMP1, LAPTM4A, LEPROTL1, LIN28A, LIN7C, LTB4R2, LTC4S, LUM, MAPK13, MAPK3, MAX, MBTPS1, MED13L, MFN1, MGAT5, MIF, MLANA, MMP17, MMP9, MMRN1, MMRN2, MRTFA, MS4A2, MTG1, MTIF2, MYBPC2, MYH1, MYH6, MYOZ2, N4BP3, NCK2, NEUROD2, NFATC4, NFKB1, NKG7, NMUR1, NOP53, NOTCH4, NRBF2, NTRK1, P2RX1, P2RX7, PDCD2, PEX19, PHKG1, PHKG2, PIWIL2, PKLR, PKP1, PNOC, PPRC1, PRDM2, PRF1, PRG2, PRTN3, PSMD8, PTGES, PTTG2, RAB3GAP1, RABGEF1, RAPGEF1, RBM5, RECQL4, RELB, RFC2, RHOF, RNASE2, RNF7, RNH1, RPL38, RPS16, SERPING1, SETD5, SIM1, SIRPG, SLC6A4, SP140, SPIB, SSR1, STAP1, SULT2B1, SYN3, TBL2, TERT, TFCP2L1, TFDP1, TIE1, TNFRSF4, TNFSF11, TNNT2, TPO, TPP2, TSC1, TSPYL1, TUT4, UCP3, VPREB3, WDR33, XPOT, YLPM1, ZBTB1, ZC3HAV1, ZNF219, ZNF771

Column: advancesADV2021006410-suppl2.xlsx-Table_S9-Unnamed_29
Caption: Click here for additional data file
Genes (189): ACAP2, ADAM20, ADAM21, ADAMDEC1, ADAT1, ADI1, AP1M2, ARHGAP15, ARHGEF15, ASAP2, ATP1B4, ATP6V1H, BCL2L11, C1R, C1S, C2, C6, C8A, C8G, CCDC198, CCL18, CCL8, CD93, CDC14A, CEP250, CLDN5, CLEC1A, CORO2A, CRTAM, DNASE1L2, DOLK, DPP6, DUSP2, EDA2R, EFNA2, EIF2B2, EPN2, ESD, FABP6, FAM193B, FCRL2, FGF8, FGR, FIBP, FLNC, FMO2, FNBP4, FSHB, FXYD3, GDF10, GGA2, GPR171, GRIA2, GTF2H1, GZMH, GZMK, GZMM, H2AX, H2BC17, H3C1, HCK, HDLBP, HES2, HIF1A, HMBS, HOOK2, HOXA7, HRH4, HSPA4, HSPA6, ICOS, IFI16, IFI6, IPO5, ITGAE, JOSD1, KARS1, KCNJ1, KCNJ5, KCNMB1, KCNQ3, KDM3A, KDR, KIF20B, KIF26B, KIF2A, KRT2, KRT5, LAMB4, LAMP1, LEMD3, LEP, LGALS1, LYL1, MAPK13, MEA1, MEST, METTL9, MGST3, MIP, MRPL12, MSL3, MYBPH, MYCT1, MYH2, MYH7, NAGPA, NCAN, NCK2, NFKBIL1, NFRKB, NGLY1, NNAT, NOVA2, NPLOC4, NUCLEOLIN, NUDT9, NXF1, OSBP, OSM, PAX5, PFDN1, PGK1, PGLYRP1, PIK3CG, PIKFYVE, PLXDC1, POLE2, POLR3E, POU2F1, POU4F2, PRDM4, PRKG2, PRPSAP1, PSMA2, PTGER1, PTGER3, PTGIR, RAB1A, RAB25, RAB3D, REC8, RNASE2, RNASE3, RPS21, S1PR2, SACM1L, SEMA3F, SERP1, SERPINB5, SIGLEC8, SIPA1L3, SIT1, SLC1A2, SLC29A1, SLC6A13, SLTM, SMG5, SNUPN, SNX17, SOX14, SPAG16, STX4, SYPL1, TAOK3, TBX5, TCF21, TMED9, TNFRSF4, TNK1, TNKS2, TOP2B, TPO, TRAT1, TREM1, TROAP, TSPAN32, TXNDC9, UBP1, UGP2, USP4, VIM, VPREB1, WDR18, WDR43, WDR45, ZAP70, ZNF324B, ZNF609

Column: advancesADV2021006410-suppl2.xlsx-Table_S9-Unnamed_30
Caption: Click here for additional data file
Genes (185): ACAP1, ADAM18, ADAM21, AFF2, ALG5, ASTE1, ATP6V1H, C1S, C2, C4BPA, C8A, C8B, CACNA1G, CCL1, CCL22, CD180, CDC14A, CDHR1, CGGBP1, CHST5, CIAPIN1, CLCA4, CLEC3B, CLEC4E, CNKSR1, COPS2, COX7A2L, CUL7, CYLC2, DIDO1, DPAGT1, DPEP2, DUSP11, EBF2, EIPR1, ELOC, EMCN, EPHA3, F2RL2, FABP3, FABP7, FAP, FBXL8, FN1, FNTA, FOLR2, FPR2, GCNT2, GGNBP2, GJB4, GLT8D1, GMIP, GOLGA3, GOLGA4, GPATCH8, GPR171, GRID2, GZMA, GZMM, H3C3, HAND2, HAUS3, HEYL, HIC1, HIF1A, HIPK1, HIVEP3, HLA-DQA1, HMGB2, HMOX2, HOXA10, HRH4, HSPA4, HTR2B, ICOS, IDE, IFI27, IKZF1, IKZF3, IL26, INTS5, KANK3, KCNJ14, KCNJ5, KIF22, KLC1, KRT19, KRT6A, LAIR1, LCN1, LSM14A, LTBR, LY6D, LYL1, M6PR, MAP2K1, MEFV, MFAP4, MLC1, MLLT1, MMRN1, MPHOSPH6, MRPL24, MS4A4A, MSR1, MSTN, MTHFR, MTMR2, MTR, MYF6, MYH6, MYL1, MYL6, NCK2, NCR1, NMUR1, NPY, OMD, P2RX1, P2RY13, PABPC3, PCGF3, PGR, PKP1, PLCB2, PLEC, PLXDC1, PLXNB3, PRG2, PRKCB, PRMT3, PRSS8, PSMA4, PSMA6, PSMB7, PTGDR, PTRH2, RAB8A, RALA, RARA, REC8, RENBP, RNF121, RPL5, RPRD2, RPS11, RPS3, RRAS2, S100A14, SCNN1D, SEC61A1, SERPINA6, SETD1B, SH2D3A, SHC1, SLC17A4, SLC35A2, SLC39A1, SLC66A1, SLC6A12, SORCS3, SPAG9, SSR2, STAP1, TBX21, TERT, THAP10, TKTL1, TMEM40, TNFRSF13B, TNFRSF4, TRADD, TRAT1, TRIM27, TRIM32, TRIOBP, TTLL5, UBASH3A, USF2, USP36, USP6, VWF, ZAP70, ZNF200, ZNF35

Column: advancesADV2021006410-suppl2.xlsx-Table_S9-Unnamed_31
Caption: Click here for additional data file
Genes (184): ADAT1, AHCTF1, AKAP6, AP1M2, ASTE1, B3GNT3, BCAS2, BCL10, BTN2A1, C1orf116, C4BPA, C4BPB, C8B, C8G, CAND2, CCL23, CCL7, CD93, CDC14A, CDO1, CFH, CIITA, CLCA2, COMMD9, COPS6, CXCL9, CYP2A7, CYSLTR2, DDX31, DNAJB1, DRD4, ESS2, EXOC1, F9, FABP6, FBLN2, FGB, FGF9, FOXP3, FPR2, FUBP1, FXYD3, FXYD7, G6PC1, GABPA, GDF10, GDF5, GGA2, GIMAP6, GJB1, GMPPA, GNLY, GREB1, GRIK1, GRSF1, GZMB, H3C1, H4C3, HAND2, HCK, HIPK1, HLA-A, HOXA11, HPS1, HRC, HRH2, HS3ST2, HSPA8, HSPB6, IARS1, IFI35, IL2RA, IRF4, ITGB1BP2, KCNK13, KCNQ4, KDM6B, KDR, KIF3B, KIFC3, KLHL3, KPNA2, KRT6B, KTN1, LAMP1, LEPROTL1, LGALS1, LIMS1, LIN7C, LONP1, LTB4R2, LTC4S, LYL1, MAP3K3, MAPK3, MCHR1, MEFV, MEIS2, MGP, MLC1, MMP17, MMP19, MMP25, MTCH1, MYH1, MYH7, MYL12B, MYL2, MYL6, MYO16, NAA16, NARS1, NCK2, NDFIP1, NDUFA8, NFATC4, NMI, NPTX1, NTRK1, OFD1, OGN, P2RY10, PAFAH1B2, PAK2, PCDHGA11, PGK1, PIK3CG, PNMA2, PNOC, PRDX4, PRDX6, PRG4, PRKCB, PSMC5, PTGIR, PTPN4, PVR, PYGM, RAB14, RAG2, RENBP, RGS13, RHD, RPL15, RPS16, RPS24, S100A12, S100A2, SCAMP3, SCARF1, SERBP1, SIT1, SLAMF8, SLC11A1, SLC12A4, SLC17A1, SLC30A4, SLC35A2, SLC6A13, SNPH, SNX2, SOX18, STAP1, STARD7, STK11, STX18, TBC1D13, TBC1D17, TBX21, TMEM39A, TMUB2, TRAF3IP3, TRAT1, TREM1, TRPM3, TSPAN32, TYROBP, UBAC1, UBN1, VPREB1, WNT2, XPNPEP2, ZNF207, ZNF629

Column: advancesADV2021006410-suppl2.xlsx-Table_S9-Unnamed_32
Caption: Click here for additional data file
Genes (178): AKR7A2, ANGPTL7, ANKRD55, ARFRP1, ARPP21, BAG2, BMP10, C4BPB, C5, C8G, CAND2, CCL7, CCL8, CD244, CDC14A, CDC40, CEBPA, CIRSR, CLEC1A, CNKSR1, COG2, CYP2C19, DHX16, DHX32, DLEC1, DNAJA1, DPY19L4, DRD5, EDC4, EIF6, ELOC, ERAL1, F13B, FAM76A, FBN1, FBXL7, FBXL8, FGF12, FGF9, FGFBP1, FN3K, FOXC1, FOXP3, GALR1, GCC1, GK, GLUD1, GPR137, GPR171, GPR3, GRIA3, GRM1, GZMK, HADHA, HAMP, HDLBP, HERC1, HK3, HLCS, HNF1B, HOXB2, HSPA8, HYAL2, ICMT, IDH3B, IFT46, IL17RC, IL21R, IL2RB, ISLR, KCNN3, KDELR1, KDM3A, KEL, KLF1, KRT14, LAMP1, LDHB, LILRA1, LUZP1, MAP3K9, MBOAT7, MGAT5, MLF1, MLH3, MMP19, MNDA, MPL, MRTFA, MS4A4A, MS4A6A, MSR1, MTF1, MYH2, MYL1, MYL11, MYL3, MYLK, NAP1L4, NCK2, NDUFA8, NDUFS8, NEDD8, NFKBIL1, NHEJ1, NRBF2, NSMAF, NUBP1, OSBP, P4HB, PAPPA2, PCDH8, PHF20L1, PIK3R2, PLCB2, PLCL1, POU2F2, PRMT5, PRPSAP1, PRSS8, PRTN3, PTPRA, PWP1, RAB25, RALA, RB1, RBBP7, RELA, RIC3, RNASE2, RNF41, ROBO4, RPP38, RPUSD2, RRM1, RXRB, RYR3, S100A8, SASH3, SCAMP1, SERPINA6, SERPINI2, SIPA1L3, SLAMF1, SLC66A1, SMAD2, SMAD5, SNRPF, SNX17, SNX2, SOX15, SP110, SPIB, SRRM2, STX4, TBX21, TCF20, TCL1A, TCL1B, TMEM70, TNFSF18, TNPO1, TNXB, TRADD, TSPAN1, TYROBP, UBA3, VAMP8, VPREB3, XPNPEP2, YAF2, YIPF1, ZBTB11, ZFPL1, ZMYM4, ZNF197, ZNF750, ZNHIT6

Column: advancesADV2021006410-suppl2.xlsx-Table_S9-Unnamed_33
Caption: Click here for additional data file
Genes (176): AAK1, ABCF2, ABTB2, AGAP2, AGFG1, AGK, AKR1C4, AMOTL2, AMZ2, AP1M2, ARHGAP15, ARPP21, ASTE1, BAG2, BCL2L10, BUB3, C5, C8A, CAT, CCL24, CDC14A, CDO1, CFI, CGRRF1, CLIP1, COPS2, CORO7, CUEDC2, DAPK2, DCC, DEF8, DENND1A, DLEC1, DMAC2, DNASE2B, EBF2, EMCN, EMILIN1, FAM107A, FBXL7, FCN2, FGF12, FGF14, FGF6, FGFR1, FOXD1, FRS3, FST, GDF9, GMNN, GMPR, GNL3, GPR4, GRM7, GSG1, GZMM, H2AX, HAO2, HAS1, HCK, HDAC1, HDAC5, HLCS, HOXB3, HRH4, IDUA, IFIT2, IFNG, IL21R, IL26, IL2RA, IL4, JRK, KIAA1614, KIF22, KLRG1, KRT16, KRT6C, LAMP1, LAX1, LILRA2, LRIG2, MAN2A2, MARCO, MC4R, MGMT, MIOS, MLLT3, MMP19, MNAT1, MOCS2, MPZL2, MSR1, MTHFR, MTO1, MUC6, MYH6, MYL2, MYO1F, MYO9B, MYOG, NARS1, NCK1, NDUFB3, NDUFB6, NDUFC2, NOTCH4, NPY5R, NR2F2, NUMB, OMD, OXTR, P2RX1, PCDH12, PCDHGC3, PLXNA2, PODNL1, POLQ, POLR2A, POU2F1, PRDX1, PRKCB, PSMB7, PSMD9, PTPN6, PTTG1, PZP, QRSL1, RAE1, RANGAP1, RASIP1, RBM19, RFC2, RNASE3, RNGTT, RRM2, RUSF1, S100A14, S100A2, S100A9, SCAMP1, SDHB, SGSM2, SH2D1A, SHANK1, SIGLEC1, SIRPG, SLC18A2, SLC25A14, SLC35A2, SLC38A3, SLTM, SNX3, SPEG, SPIB, SPINT1, STIL, STUB1, STX18, SYPL1, TBC1D16, TERT, TEX264, TFAP4, TMEM50A, TNFSF18, TRA2B, TRADD, TRAF3IP3, TRAT1, TREM1, TREML2, TTLL4, TYROBP, UBE2D1, USP5

Column: advancesADV2021006410-suppl2.xlsx-Table_S9-Unnamed_34
Caption: Click here for additional data file
Genes (175): ABCA6, AFTPH, AMZ2, ARHGAP17, ARHGAP33, BAG2, BTNL8, C1orf116, C8A, C8G, CCL4, CCL7, CCR9, CD84, CEBPA, CNKSR1, CPB2, DLEC1, DNAI2, DNAJB14, DPEP2, DPP6, DSTN, DYNC2I1, ECD, EMCN, EPCAM, FCF1, FGF14, FGG, FIP1L1, FKBP2, FOXC2, FRS2, FRS3, FTO, GABBR1, GABRA1, GIMAP4, GNAL, GNAT1, GPR171, GRIK3, HAUS3, HDLBP, HIC1, HINT1, HIPK1, HK3, HLA-A, HMGN4, HNRNPUL1, HOXA3, HOXB6, HRH4, HSPA6, ID2, IFIT1, IGFBP2, IL10RA, IL3RA, IL5, JMJD6, KALRN, KIF2A, KLRD1, KRT17, LGALS1, LILRB1, LPAR3, LZTR1, MAPK12, MAPK13, MARCO, MAX, MBD4, MED6, MFN1, MGAT2, MGST3, MKRN2, MN1, MPO, MSL3, MSR1, MT2A, MYH1, MYH7, MYL3, MYL6, MYOZ1, NACA, NCF4, NDFIP1, NDUFS2, NDUFS3, NDUFS8, NOTCH4, NPPA, NRAP, NUFIP1, NUSAP1, NXPH3, OGN, OSM, OXA1L, P2RX7, PAK2, PAPPA2, PAX5, PCOLCE, POLR3E, POU3F1, PPP1R13L, PPP3R1, PRDX4, PRELP, PREPL, PRTN3, PSMC5, PTPN7, RABGGTA, RBM34, RIBC2, RNASE2, RO60, RPL5, RRH, S100A8, SAMSN1, SERPINA6, SF3B4, SF3B5, SIGLEC8, SIRPG, SLC25A44, SLC66A1, SMAD2, SNRNP70, SNUPN, SOX15, SOX18, SPATS2, SRC, SRP9, ST14, STARD7, STIL, STX4, SYPL1, SYT11, TAOK2, TCL1B, TLL2, TMEM147, TMEM39A, TMEM39B, TNFSF14, TPO, TRADD, TRAF1, TRIP11, TSHB, TSPAN13, TXNL1, UPK3A, UQCRC2, WBP11, YLPM1, ZFPL1, ZMYM4, ZNF154, ZNF32, ZNF638, ZNF639

Column: advancesADV2021006410-suppl2.xlsx-Table_S9-Unnamed_35
Caption: Click here for additional data file
Genes (176): ACBD4, ADAMTS8, AGFG1, AHSP, AKR1C4, ANKRD55, ARHGEF15, ASPN, ATP6V0E1, ATXN7L1, B3GNT3, C5orf15, C7orf25, C8B, C9, CBY1, CCL8, CCR9, CD164, CD200, CDK10, CFP, CHMP7, CNIH4, CNOT8, COL5A3, CPN2, DAPK2, DEF8, DHX34, DLEC1, DLGAP5, DPPA4, DSP, EIF2B5, ELOC, ENTPD5, ESPL1, FCRL2, FIP1L1, FLNC, FN1, GABBR1, GABRA1, GABRG3, GH2, GMIP, GPD1, GYS2, HLA-DPA1, HLCS, HMOX2, HOXB9, HOXD3, HPD, IFIT3, IFT38, IGFBP3, IL10RA, IL12RB1, IL9, ITGAL, ITPR1, KIF22, KLRG1, LAD1, LILRB1, LMTK2, LONRF3, LTB4R2, MAPK13, MCF2L2, MEA1, MIF, MMP17, MMP25, MORC2, MS4A6A, MT2A, MTHFD2, MTIF2, MYBPH, MYH2, MYL1, MYL4, MYOG, NDEL1, NDUFB4, NDUFS5, NDUFS6, NEDD8, NEUROG1, NFS1, NMUR1, NOVA2, P2RX7, P2RY10, P4HB, PADI4, PCDHA10, PDE4A, PDE6H, PDGFRA, PGAM2, PIMREG, PNOC, POLR3E, POMGNT1, POU3F3, PPM1F, PRDM4, PRDX1, PRDX6, PRG2, PSMD10, PSMD8, PTPN6, PTPRC, PYY, RAP1GAP2, RBL1, RFC1, RIC3, RMND5A, RNASE3, RNF41, ROBO4, RPUSD2, RSRC2, RYR3, S100A9, SCAMP1, SDCBP, SELE, SFXN3, SIRPG, SIX6, SKIC3, SLAMF1, SLC13A2, SLC2A4, SLC30A4, SLC30A5, SLC5A7, SMR3B, SOCS3, SOX18, SSB, ST14, STXBP2, TADA2A, TAF15, TERT, TEX12, TFCP2L1, TGM5, THAP1, THAP3, TIMM44, TM2D3, TMEM70, TNFRSF4, TNPO1, TRPM6, UBA1, USP36, USP47, VAMP8, VASP, VIM, WDR6, WWP2, ZIC3, ZNF134, ZNF37A, ZNF750

Column: advancesADV2021006410-suppl2.xlsx-Table_S9-Unnamed_36
Caption: Click here for additional data file
Genes (176): ACTR1A, ADAM21, AGK, ALG13, ANKRD1, ANKRD55, ARHGAP17, ARMH3, ARPC1A, ARPC5L, ATP6V1F, BAG2, BEST1, C11orf16, C8G, CBY1, CCL17, CD84, CD96, CDC50B, CEBPA, CFP, CLDN14, CPB2, CRP, CRTAM, CRYZL1, CUX2, CYSLTR2, DAPP1, DTL, FAM174C, FBXO21, FCRL2, FMO1, FN1, FZD2, GABRA1, GABRB2, GALR2, GIMAP4, GNA13, GNB3, GNG3, GRIA4, GSTO1, HCRTR2, HES2, HIPK1, HLA-DRA, HNRNPF, HNRNPH3, HNRNPM, HOXD11, HSP90AB1, HSPA6, IBSP, ICOS, IFNG, IFT54, IGFBP5, IL10, IL13, IMPDH1, IP6K1, IRF4, JMJD6, KCNC1, KDELR1, KHSRP, KIF14, KLRB1, KRT6C, LAG3, LAMA3, LAMB4, LAMP1, LILRA5, LONRF3, LZTR1, MARCO, MBOAT7, MLX, MLXIP, MMP19, MMRN1, MRPL17, MSL3, MVD, MYBPH, MYL2, MYL6, NCDN, NCOR1, NEK2, NNAT, NOS2, NRAP, OBSCN, OCRL, P2RX7, PAPPA2, PARP11, PDCL, PDE3A, PDE6A, PDGFRB, PEX14, PFN1, PHKG1, PIK3R2, PKIA, PLD2, PLP2, PLS3, PLXDC1, PNLIPRP1, PNMA8A, PNP, PRDM2, PRKAR1A, PRMT5, PTH1R, PTPN12, PTPN7, PTPRA, PTPRCAP, RAB8A, RALA, RAMP3, RASIP1, RGS1, ROBO4, RPS3, RRAS2, RRP1, RRP15, RRS1, S1PR2, SCAMP1, SCRG1, SCRN1, SEC62, SELP, SERPINA6, SH3GL1, SLC38A10, SLC38A7, SLC49A3, SLC4A1, SLC5A5, SNTB2, SNX1, SOX15, SPATS2, STUB1, TAL1, TAPBP, TBK1, TEC, TMEM222, TMUB2, TP63, TXN, UBA5, UBE2Q1, UCP2, UNC119B, USP10, VTI1B, WDR74, XPC, ZDHHC18, ZFYVE9, ZNF154, ZNF335

Column: advancesADV2021006410-suppl2.xlsx-Table_S9-Unnamed_37
Caption: Click here for additional data file
Genes (167): ADI1, ADM2, AKR1C4, AKR7A2, ARTN, ASAP3, AURKA, C9, CCL19, CD163, CD93, CDH19, CDKN2AIP, CDO1, CGRRF1, CLDN14, CLEC3B, COQ10B, CORO7, CPN2, CXCR2, CYB5A, DIDO1, DIPK2B, EBF2, FAM168B, FAM193B, FANCI, FOXO4, FSHR, FST, FZD2, G0S2, GABRB2, GABRG2, GALNT8, GATA6, GGA2, GOLGB1, GPATCH8, GPR3, GRM2, HDAC6, HIPK1, HLA-DRB1, HMGN4, HNRNPU, IDUA, IFNG, IGFBP2, IGFBP6, IL10RA, IL12RB1, IL2RA, IQSEC2, ISG20, ISLR, ITGAL, ITGB1BP1, KCNMB1, KIF5C, KLRD1, LAMB3, LEPROTL1, LGALS1, LST1, LTK, LY86, LYPLA1, MAB21L2, MAPK13, MAPK8, MARCO, MED7, MFN1, MRPS2, MRTFA, MRTFB, MYL3, MYO7A, NDUFA8, NDUFC2, NEUROD2, NFATC4, NOTCH4, NPAS1, NT5DC3, ONECUT1, OTUD7B, P2RY14, P4HB, PARP11, PCMT1, PCNA, PCNT, PDCL, PDE6H, PEX19, PGGT1B, PGM1, PLA2G2D, PLCH2, PLN, PLP2, PLXDC1, PLXNB3, POLR2A, POLR2J, POU4F2, PPP1R3A, PTEN, PTGER3, PTPRC, PUM1, PVRIG, RABGGTA, RANGAP1, RASIP1, RECQL5, RIC3, RNF41, RPN2, RPS24, RPS6KC1, RRP8, RRS1, SELPLG, SEMA6B, SIX5, SKIC3, SLC30A4, SLC49A3, SMARCD1, SMC6, SNX2, SNX3, ST14, STAM2, STIL, STX4, SUPV3L1, TMEM115, TMEM185B, TMEM40, TOP2B, TOX4, TPSAB1, TRAF3, TRMT61A, TUFT1, TUT4, UBA5, UBE2O, UBXN2B, UROD, USP7, UTP20, VAV2, VPS53, WASHC5, WDR59, WRAP53, YIF1A, ZC3HAV1, ZNF202, ZNF548, ZRSR2

Column: advancesADV2021006410-suppl2.xlsx-Table_S9-Unnamed_38
Caption: Click here for additional data file
Genes (168): ADM2, AKR1C4, ANGPTL4, ARHGAP33, ATG9A, BAG3, BAHCC1, BMS1, CA14, CA5B, CABIN1, CBLL1, CCL23, CCR9, CD84, CDC50B, CIAO1, CIRSR, CLCA2, COLQ, COPS7A, CORO2A, CPB2, CRP, CUBN, CUL7, CYP2A6, DCTN6, DNAJB1, DNAJC2, DOK5, DPEP2, DUSP14, DYNLL1, FBXL8, FBXO24, FBXW11, FGD6, FNBP4, FYCO1, GABRA4, GABRB3, GAD1, GATA6, GCC1, GLI2, GMEB2, GP9, GPR137, GPR171, GRB2, GUCA2B, HAMP, HIPK1, HLA-F, HRH4, HS3ST2, IFNB1, IGFBP4, IL10RA, IL12B, IL2RA, IL2RB, IPO5, IRF3, ITGB7, ITGB8, KDELR1, LAG3, LAMA4, LAMC2, LDHAL6B, LPL, LRRC15, LTBR, LY86, LYVE1, MAPK12, MAPK13, MCM10, MCM9, MMRN2, MPL, MRPL17, MRTFA, MRTO4, MYOD1, NCK2, NDST2, NDUFB4, NFE2L2, NNAT, NPM1, NPPA, NSMAF, NUP214, OCRL, OR7A5, OSBPL7, P2RX7, PF4V1, PGAM2, PIK3CG, PKLR, PLD2, PLXDC1, PNMA8A, PNP, POLR2F, PPIB, PPP1CB, PPP1R3C, PPP2R1A, PPP3R1, PRELP, PRKCB, PRMT1, PSMD10, PTGIR, PTPRCAP, PTPRZ1, PURG, PYGM, QDPR, RENBP, RETN, RNASE2, RRM1, S100A11, S1PR2, SCRN1, SERPINA6, SH2D1A, SHISA6, SIPA1L3, SLC17A6, SLC1A2, SLC30A4, SMAD2, SMAP1, SMARCC2, SMARCE1, SMC4, SMC6, SNPH, SPN, SRP9, STK25, STX4, SUV39H1, TATDN2, TCL1A, TECPR2, TOP2A, TP63, TRH, TTLL5, TUB, TXNL4A, UBQLN2, VTI1B, WDR11, WNT7B, XPOT, YAP1, ZBP1, ZNF197, ZNF208

Column: advancesADV2021006410-suppl2.xlsx-Table_S9-Unnamed_39
Caption: Click here for additional data file
Genes (157): AAK1, ABCC2, ABI2, ACAP1, AGPS, AKAP8L, ALG8, AMOTL2, AP1M2, AP3D1, ARHGEF11, ARTN, ASAP3, ASTE1, ATP6V0E1, BCAP31, BTG2, CASS4, CCL1, CCR10, CD14, CDC14A, CDO1, CENPN, COL14A1, COPS7B, CPN2, CSTF2T, CUL1, CYB5A, CYP2A7, CYSLTR2, DIPK2B, DLEC1, DPEP2, EDF1, EIF3E, ERLIN1, EXOC1, FAM124B, FCRL2, GABRG2, GABRQ, GAD2, GBP2, GCC1, GFI1B, GJC2, GNAO1, GPR65, GRIK4, GRIN1, H2AX, HSPB7, HTR1B, ICOS, IFI16, IGF1, IGFBP5, IL2RB, IL4, IMPDH1, IQGAP1, ITGAL, ITPKB, KHDRBS2, KIAA1614, KIF2A, KRT19, LAIR2, LMAN2, LONRF3, LOX, LPAR3, LSR, LTB4R2, LY86, LYL1, MAN2C1, MAPK3, MARCO, MCF2L2, MMP9, MT3, MTCH1, MTR, MUL1, MYCT1, MYOG, MYOT, NDUFS4, NGDN, NOP16, NOP53, NPPC, NPY, NUDCD3, P4HB, PARK7, PDE3A, PHKB, PHKG1, PLCG1, PLCH2, PLEK, PNMT, POP5, PPIB, PPP1CC, PPP2R2A, PRDX1, PRG2, PSME1, PTGIR, PTGIS, PTPN12, PTPRA, PXDN, PYY, RAB1A, RAPSN, RASL12, RGS13, RNGTT, S100A11, S100A12, SELE, SELP, SELPLG, SEMA6C, SERPINB10, SH2B1, SH3GL2, SIX5, SLAMF1, SLC6A12, SMAD5, SMG7, SNRPF, SPTLC1, SSB, SUMO3, TACC3, TCL1A, TCP1, TFEC, TRAF3IP3, TREML2, TRPM6, TSTD2, TUBG1, UBB, USP15, VPS33A, YIPF6, ZBP1, ZBTB1

Column: advancesADV2021006410-suppl2.xlsx-Table_S9-Unnamed_40
Caption: Click here for additional data file
Genes (159): ACTR3, AGPAT4, AHDC1, AKR1C4, ANKRD11, ANKRD34C, AP3B1, AP3D1, ARHGEF11, ARHGEF15, ARPP21, ASH2L, ATP6V0D1, BCAP31, BTNL8, C19orf53, CAMKK2, CCL7, CDC50B, CDO1, CDS2, CENPO, CEPT1, CLCA2, CLEC1A, CORIN, CPB2, CTSO, CYP2A6, CYP2C8, DDX31, DENND1A, DNPEP, DOC2B, DOK5, DPEP3, EXOC7, FAF2, FBXO40, FGFBP1, FKBPL, FLRT3, GAD1, GEM, GGNBP2, GIMAP6, GK2, GNG3, GRB14, GRIN2A, HDC, HDLBP, HTR5A, IFI27, IL4, IL5, IPCEF1, IRF4, ISLR, ITGB1BP1, ITGB3, ITK, KCNJ13, KCNMB1, KDM3A, KIF11, KLRB1, KTN1, LOXL1, LRTM1, MAN2C1, MAP3K6, MAPK3, MARCO, MARK3, MBD4, MEN1, MIF, MKS1, MMRN2, MORC2, MRFAP1L1, MYCT1, MYOZ2, NCDN, NCR3, NDUFA5, NDUFS5, NEK4, NETO2, NGFR, NOP56, NOS2, NPTX1, NR2C1, NRAP, NUBP2, PABPC4, PDE4A, PEX19, PHF3, PIK3C2A, PITX3, PNMA3, PNN, PNOC, PODNL1, POLE2, POU2F2, PPP1R3A, PPP2R5D, PRKAR1A, PRKG1, PRPSAP1, PTN, PTPN11, RAB25, RAB3IL1, RALA, RAPGEF6, RB1, RELA, REM1, RER1, RGS9, RPL3L, RRH, RXRB, S1PR4, SELPLG, SEMA6B, SGCD, SGSM2, SH3GL1, SH3GL3, SLC10A3, SLC1A2, SLC35F2, SMC6, SNAPC4, SPIB, SPIN1, SPN, ST7, STRN4, STX4, STXBP3, SYN3, TAF6L, TCL1B, TEC, TM2D3, TNRC6B, TRADD, TRAT1, TSPAN13, UMPS, USP48, ZFPL1

Column: advancesADV2021006410-suppl2.xlsx-Table_S9-Unnamed_41
Caption: Click here for additional data file
Genes (152): ABCB9, ACAP1, ADM2, AKR1C4, ASH2L, ATP6AP2, ATP6V1F, AXIN1, BAIAP2, BAIAP3, BMP10, CCL7, CCL8, CCR9, CD163, CDCA3, CDK13, CLEC3B, CLP1, COL5A3, CPB2, CPS1, CYP2A6, CYP2A7, CYP2C9, DNAJC4, DPP8, EID1, ELOC, EMILIN1, EPS8L1, FRS2, FXYD7, GABRQ, GAD2, GIMAP6, GNAT2, GNG11, GNL2, GPM6A, GRM4, H4C3, HOXA3, HPSE2, HS3ST2, HSF4, HUWE1, IFI35, IFNA1, IL12RB1, IL18RAP, IL5, JAK3, KANK3, KCNAB3, KCNJ15, KCNMB1, KDELR1, KIF22, KIT, KLHL3, KLRD1, KRI1, KRT10, LEPROTL1, LGALS1, LILRA1, LILRB1, LST1, LTBR, LUM, MAP3K10, MARK3, MKLN1, MKRN2, MMP25, MMRN1, MORC2, MRPL12, MT2A, MTDH, MYCT1, MYO3A, NAA16, NDEL1, NDFIP1, NEFM, NOP53, NPPA, NT5DC2, NTRK3, NUDT9, P2RY10, PABPC4, PAK1IP1, PCDH12, PCNT, PFDN5, PLCH2, PLS3, PLVAP, PLXNB3, PPIH, PPM1A, PPP6C, PPWD1, PRG2, PRM1, PSMB7, PTGDR, PTGIR, PTPRN, PTTG2, PURA, PYGM, QDPR, RALA, RENBP, RGS11, RNASET2, RRS1, S100A14, S1PR2, S1PR4, SACM1L, SERPINB2, SETD2, SGCA, SH2D3A, SIVA1, SLAMF1, SLC18A2, SLC6A12, SMARCD1, SNTB2, SOX11, SPAG16, SPRING1, STAG3, TBX21, TEC, TERT, TFCP2L1, TMSB10, TRH, TSHB, UNC119B, USP19, USP36, VPREB1, ZBTB16, ZNF428

Column: advancesADV2021006410-suppl2.xlsx-Table_S9-Unnamed_42
Caption: Click here for additional data file
Genes (152): ABCC2, ACAP1, ADAT1, AFG3L2, AGPAT4, AKAP13, AMZ2, ANAPC13, AP1M2, ARPC4, ARPP21, ATP6V0D1, BAIAP3, C1orf116, CCDC25, CCL1, CCL18, CCL22, CCL8, CD101, CD163, CD93, CDKN2AIP, CFH, CLIP1, CORO7, CPS1, CROCC, CRTAC1, CYP2B6, CYP2C8, CYP2J2, DDX50, DEK, DNAJC7, EHMT2, EMCN, EMILIN1, ESYT1, FBRS, FBXL8, FERMT1, FEV, FGF18, FGFBP1, GDF5, GFI1B, GIMAP6, GLMN, GNAO1, GNRHR, GPM6B, GRM7, GSTO1, HES2, HOXA4, IDUA, IGF1, IGLL1, IL12RB1, IL13, IL21R, IMP4, KALRN, KANK3, KCNAB3, KIF22, L1CAM, LAD1, LAG3, LAIR1, LEP, LRRC15, LSM14A, LSM6, LTC4S, LYL1, MAP1A, MAP3K13, MAP3K3, MBOAT7, MMP11, MSH3, MTCH1, MYO1F, MYO3A, NEFH, NFATC4, NUMB, ODC1, PCDH8, PGAM2, PGF, PGK1, PIKFYVE, PLVAP, POLR1G, PPM1A, PPP2R2A, PRKACA, PRKG2, PSMC5, PSMD1, PTCH2, PTGER3, PTPRS, RAB1A, RAD21, RAD23B, RAD51, RAD54L, RALB, RAPSN, RARRES1, RARS1, RBM5, RECQL5, RNF121, RRS1, SDS, SGCG, SIGLEC1, SIT1, SLC9A6, SMARCE1, SNF8, SNPH, SNRNP70, SOS1, SP110, SPIN1, SVEP1, TARBP2, TF, TMEM135, TNFRSF12A, TNK1, TOP2B, TOR1AIP1, TRAT1, TRH, TUBB1, UBA5, UBE2D1, USP10, USP33, VSX1, WDR4, WWP2, ZBTB22, ZDHHC18, ZFP37

Column: advancesADV2021006410-suppl2.xlsx-Table_S9-Unnamed_43
Caption: Click here for additional data file
Genes (143): ABCD4, ACBD4, ADAM20, ANKRD55, ARHGAP15, ATF6, ATP6AP2, BCAP31, BTN2A1, CBY1, CCL19, CCL7, CCNB2, CD164, CEP350, CER1, CILP, CLDN6, CLEC3B, COPZ1, CORO7, COX5A, CPB2, CRYM, CYP2C8, CYP2C9, CYP3A5, DIPK2B, EIF4E2, EIPR1, ESYT1, EXOC7, FSD1, GALNT8, GNG3, GPR171, GPX5, GRIA2, GUCA1B, HMGXB3, HNRNPA0, HOXA6, HOXB2, ICOS, IFIT2, IL12B, IL13, IL5RA, INPP4A, JMJD1C, JOSD1, KANK3, KCNN3, KDELR2, KLRG1, KTN1, LAIR2, LAMA5, LAMB4, LARP7, LEPROTL1, LILRB4, LIN7C, LRRC36, LST1, LTBR, LTK, LY86, LYVE1, MAN2C1, MAP3K11, MAPK6, MBP, MDK, MED31, MMP28, MPZL2, MSH3, MYOF, NBR1, NCAPG, NDUFB1, NELL1, NKG7, NME6, NPLOC4, P4HB, PCDHA5, PGM1, PICK1, PIK3R2, PLXNA2, POLDIP3, POLR3E, PPY, PSMA4, PSMB7, PSMD10, RAB25, RAB3A, RAB5C, RAD23B, RARRES2, RBM3, RCN2, RFC4, RNF2, RPL3L, S1PR2, S1PR4, SDHD, SDK2, SDS, SELE, SERPINB5, SFXN3, SH2D3A, SIX6, SLC2A4, SOX18, SP140, SPTAN1, SRC, SUMO3, SYPL1, TBX1, THAP1, TMEM40, TNFSF9, TOR1AIP1, TRAT1, TRH, TSR1, TTF2, UBASH3A, UBE2G2, UBXN2B, VTI1B, WDR46, ZBTB22, ZCCHC4, ZNF14, ZNF358

Column: advancesADV2021006410-suppl2.xlsx-Table_S9-Unnamed_44
Caption: Click here for additional data file
Genes (143): ACSS3, ADAM15, AP1M2, ARFGEF2, ARHGAP33, ARHGEF11, ATF7IP, BAIAP2, BAIAP3, BCL2L11, BTBD7, C1orf116, CALCOCO2, CBLL1, CCL22, CCL8, CD84, CFI, CIAO1, CLIP1, CPN2, CRLF3, CTR9, CYP2C8, CYP2C9, CYP2E1, CYP2J2, DDC, DHRS3, DLEC1, EID1, FGD6, FSD1, FST, FXYD7, GGA2, GNG4, GNLY, GPATCH8, GPR171, GRID2, GRIN2B, HAUS5, HMGXB3, HOXA7, ICOS, IFIT1, IGSF6, IKZF3, IL13, INPP4A, INVS, ITGAL, KCNJ9, KRT10, LCP2, LDHB, LHX1, LILRB4, LMOD1, LMTK2, LY86, MAP2K1, MAP4K5, MARK3, MCM9, MED16, MEST, MINPP1, MITF, MMP26, MNDA, MTO1, MUSK, MYOT, N4BP3, NDUFB2, NEFL, NKRF, NPLOC4, NUP214, NXF1, ONECUT1, OTUD7B, PDCD1, PDE6A, PHKG1, PKP1, PLS3, PNMA3, POU3F1, PRKCG, PRKG2, PRKRA, PRPH2, PSMD1, RAB8A, RAD17, RAG2, RALA, RASL12, RENBP, RGS4, RHAG, RNF6, ROBO4, RPN2, SAMSN1, SDHB, SEC24C, SH2D1A, SIX5, SLCO5A1, SLN, SLTM, SMAD5, SMC5, SNAPC4, SS18L2, SSR2, STAT2, STRAP, SUMO3, TADA2A, TAL1, TCL1B, TEK, TIMCC, TNNT3, TSPAN32, TTF1, TUBA1A, UBA3, UBB, UBE2C, UBE2Q1, USP6, VSIG4, WDR12, WDR74, ZBED2, ZNF35, ZNF471

Column: advancesADV2021006410-suppl2.xlsx-Table_S9-Unnamed_45
Caption: Click here for additional data file
Genes (141): ACAP1, AKAP6, ATF7IP2, ATXN3L, CCL18, CCL2, CCL24, CCN4, CCR2, CD180, CDKN2AIP, CNOT1, COL14A1, COPS7A, CPS1, CRTAM, CTDSP2, CTNNBL1, CXCL9, CYP2C9, CYP2J2, CYP3A4, CYP3A5, DEFB1, DEPDC5, DHX32, DLGAP5, EMILIN1, FBXL8, FKBP15, FXYD3, G6PC3, GPM6A, GRIK1, GRM6, HOXA10, HP, HRH4, HS3ST2, HS3ST3A1, HSPH1, IFIT3, IFT38, IGFBP2, IKZF1, IL21R, IMPG1, INVS, IPCEF1, ITGAL, ITGB7, KCNJ13, KIF18A, KIF4A, LIF, LILRB2, LIM2, LONP1, LTB4R2, LUZP4, LY86, MAN2C1, MAP3K3, MAP3K7, MARCO, MARF1, MASP1, MEA1, MFAP4, MGA, MIF, MNT, MPHOSPH6, MPZL2, MYBPH, NDUFS6, NOP53, NPPC, NPRL2, PDE6H, PLCG1, PODNL1, POLR2F, POU3F2, PPP1R13L, PPP1R3A, PRDX3, PSMD2, PTGIR, PTPRA, RAB11FIP1, RANGAP1, RAPGEF6, RASIP1, RCN2, RENBP, RGS1, RGS13, RHD, RNASE2, RPAP2, RPL5, RRM1, RYK, SGCA, SH2D1A, SNTB2, SNX17, SNX2, SPATA7, SPC25, SPEG, SPTB, SRC, ST8SIA4, STAB1, TAF10, TBX1, TCL1B, TIE1, TMEM147, TMEM59L, TNFRSF10B, TNFRSF13B, TRAF1, TRPC4AP, TRPM1, TRPM6, TUSC2, UBA2, UBE2O, UMPS, USP39, WDFY3, WDR43, XPOT, YLPM1, ZNF207, ZNF32, ZNF750, ZNF771

Column: advancesADV2021006410-suppl2.xlsx-Table_S9-Unnamed_46
Caption: Click here for additional data file
Genes (136): ADI1, AIPL1, ALS2CL, ARFRP1, ARHGEF11, ARHGEF15, ARPP21, ATXN2, BCCIP, CCL19, CDK5RAP1, CIZ1, CLDN5, CLEC1A, CLIP1, COL5A3, CPNE6, CRTAM, CXCL12, CXCR6, CYP2C19, CYP2E1, CYP3A5, DCTN4, DDC, DEPDC5, DIO1, DOK2, ELOC, ERP29, FAM193B, FASTK, FST, GATC, GJB4, GRIA2, GRM1, HAMP, HCRTR2, HNRNPA3, HOXA11, HSPB7, HTN3, IER3, IGFBP3, IKZF1, IL26, IQSEC2, IRF4, ITGB7, KBTBD4, KLF1, KLRG1, KRT12, LAG3, LILRA2, LRRC59, LSM1, LTA, LUZP1, MAP3K11, MAP3K6, MED13L, MELK, MEN1, MGP, MLN, MMP8, MTF1, MXD3, MYF5, MYL2, MYO1F, NCAPH, NDFIP1, NKG7, NPTX1, NYX, OR7A5, PARP11, PDCD6IP, PDHX, PDX1, PF4V1, PKP3, PMS1, POU3F3, PPL, PSMB1, PSMD10, PTGIR, PYGM, RAB25, RAB5A, RBM15, RBM25, REC8, RGS13, RNASE3, RNF2, RPA3, RPL4, RPL8, RPRD2, RRAS2, RXRB, SEC16A, SGCG, SLC1A2, SLC6A7, SMAD2, SMAD6, SNAPC2, SPINT2, SSX3, STAG3, STAP1, STX4, TAL1, TARBP2, TBCC, TCL1B, TEK, TGOLN2, TNFRSF4, TNNC2, TRAT1, TRIM45, VPREB1, VSIG4, VTI1B, WASHC4, WDR82, ZBTB11, ZFPL1, ZNF35
